Paper: PMC2605212
Gene lists read by software from the paper's tables and supplementary files (Rummagene). Names were converted to human gene symbols, whatever the organism studied; row order is not kept.

Column: v1.xml-Table_2-Current_Gene_Annotation_Nov_2007
Genes (50): ABCC2, ACAP2, ARHGEF10, ARHGEF17, ATXN1, CLN8, CNTNAP3, COMT, COX15, CUTC, CXXC1, DENND4A, DLGAP2, DLGAP4, EPS15L1, GNL3L, GRM7, HCFC1, HTR2B, IRF4, KCNIP2, KCNK9, KLF2, L1CAM, LSM14B, MAGI2, MBD1, MITF, MTG2, NRXN1, NYNRIN, OGFR, OPN1MW, PAPSS2, PIM3, PPIE, PSMD1, RC3H1, RELL1, RELT, RHO, SAMHD1, SERPINC1, SIX4, STIL, TBCB, TP53BP2, YAP1, ZBED1, ZBTB37

Column: v1.xml-Table_3-Current_Gene_Annotation_Nov_2007
Genes (37): ACAP2, AMIGO2, ARHGEF10, ARHGEF17, CAD, CLN8, CPS1, DENND4A, DLGAP2, DLGAP4, DNAJC5, HTR2B, IFT172, MXRA5, PCDHA3, PCDHAC2, PCDHGA11, PCDHGA5, PDC, PEG10, PIM3, PLA2G4A, PNMA1, PPIE, PRG4, PSMD1, PTGS2, RAB33A, RELL1, RELT, RNF4, SCYL3, SDR16C5, SELENOT, TPR, TRIM54, ZBED1

Column: v1.xml-Table_4-Current_Gene_Annotation_Nov_2007
Genes (61): ABTB3, ALKBH8, ANP32E, BRAF, CCDC88C, CDKN1B, CRY1, DMBT1, DNAJC5, DYRK1A, EPHA7, EPS15L1, ERBB3, ESYT1, FBL, FYN, GID8, GPR52, HNRNPM, IFI44L, IRX1, KCNJ5, KLF2, MARCHF2, MFSD2A, MIER2, MRPS33, MYCL, NHSL3, NOL4, PA2G4, PEG10, PIP5K1C, PLEKHO1, PLPP2, POGZ, PPARA, PRKCI, PSMB4, RAB11B, RABGAP1L, RC3H1, RDH13, SCAND3, SERPINC1, SKIL, SLC8B1, STIL, TLE1, TNNT2, TPD52L2, TRIM54, TRIM55, TRIT1, VPS45, WNK3, WNT7B, YARS1, ZBED5, ZBTB37, ZNF280D
